Source: Rummagene, which extracts columns of genes from supplementary tables. Genes are given as human symbols even where the study used another organism, and not in the table's order.

Genes (7): FMR1, PRRC2A, YTHDC1, YTHDC2, YTHDF1, YTHDF2, YTHDF3
Column: fmolb-07-555372.nxml--Reader
Caption: proteins (RBPs), termed readers, that recognize and decode the m6A epimark (Figure 1 and **Table 1**)  m6A readers involved in the physiology and pathology of the nervous systemYTHDC1YTHDC2YTHDF1YTHDF2YTHDF3HNRNPA2/B1FMRPPRRC2A

Paper: PMC7492240
